Paper: PMC12266760 (part 2 of 4)
Source: Rummagene, which extracts columns of genes from supplementary tables. Genes are given as human symbols even where the study used another organism, and not in the table's order.

Column: ACEL-24-e70081-s008.xlsx-AMD_stage-specific-3_iAMD_Up
Genes (950): ABCB1, ABHD10, ABHD14A, ABHD17B, ABHD2, ABHD3, ABI1, ABRACL, ACAA2, ACADM, ACAT1, ACAT2, ACBD5, ACSL3, ACTR10, ACTR2, ACVR1, ACVR1C, ADA2, ADAR, ADD3, ADH5, ADI1, ADIPOR1, ADO, ADPRH, ADTRP, AFF1, AGA, AGPS, AHCYL2, AIDA, AKAP6, AKR7A2, AKTIP, ALDH6A1, ALDH7A1, ALDH9A1, AMIGO2, ANAPC1, ANAPC13, ANG, ANKMY2, ANKRD46, ANKS1B, ANO10, ANXA4, AP2B1, AP3S1, APBB2, APC, APOOL, APP, APPBP2, ARHGAP12, ARHGAP18, ARL14EP, ARL15, ARL2BP, ARL6IP1, ARL6IP5, ARMC1, ARMCX1, ARMCX6, ARPC5, ARPP19, ASAH1, ASB8, ASF1A, ASPN, ASTE1, ATE1, ATG4C, ATMIN, ATP13A4, ATP1B1, ATP2C1, ATP5F1A, ATP5F1C, ATP5ME, ATP5PO, ATP6AP2, ATP6V0C, ATP6V0E1, ATP6V1A, ATP6V1E1, ATP8A1, ATPAF1, ATRAID, ATXN10, B2M, BAG4, BBS10, BCAT1, BCKDHB, BDH2, BET1, BICRAL, BLOC1S1, BLTP1, BMI1, BROX, BTC, BTN3A2, BTN3A3, C18orf54, C21orf91, C3orf38, C5orf24, CA14, CAB39L, CALCOCO2, CALM1, CALM2, CAMSAP2, CAP1, CAP2, CAPRIN1, CAPZA2, CAT, CCDC117, CCDC126, CCDC28A, CCDC60, CCDC80, CCL5, CCL8, CCNDBP1, CCNG1, CCNG2, CCSAP, CCSER2, CCT4, CD164, CD3G, CD46, CDC42SE2, CDKN2AIP, CDO1, CDR2, CELF2, CENPQ, CEPT1, CERS2, CERS6, CHMP5, CHN1, CHRNA3, CHRNA5, CIMAP3, CKAP5, CKLF, CKS2, CLCN3, CLDN10, CLN5, CLTC, CLTRN, CMA1, CMBL, CMPK2, CMTM6, CMTR2, CNBD1, CNDP1, CNDP2, CNEP1R1, CNIH4, CNOT6, CNOT6L, CNOT7, CNTN3, COG6, COL10A1, COL8A1, COMMD2, COMMD6, COMMD8, COPS4, COQ10A, COQ5, COX7C, CPNE3, CPQ, CPVL, CPXM2, CREBL2, CREBRF, CRISPLD1, CRKL, CRYZ, CSE1L, CSNK2A1, CSRNP3, CSRP2, CST3, CSTB, CTBS, CTNNAL1, CTSG, CTSK, CTSO, CTSS, CUTA, CX3CR1, CXADR, CXCL9, CYBB, CYP2U1, CYP39A1, CYP51A1, CYSLTR1, CYSTM1, CZIB, DAAM1, DAD1, DBR1, DCK, DCLRE1A, DCLRE1B, DCTN2, DDX60, DESI2, DHX40, DMRTA1, DMXL1, DNAJA2, DNAJB14, DNAJC10, DNAJC19, DNASE2, DOCK7, DPH5, DPY19L4, DPY30, DR1, DSG2, DSTN, DTX3L, DUSP10, DUSP6, DYNC1LI1, DYNLL1, EAPP, ECH1, ECHDC1, ECM2, EDIL3, EEIG2, EFCAB14, EFNB2, EHHADH, EIF2A, EIF2AK1, EIF2AK2, ELOVL2, EML1, ENPP2, ENPP4, ENPP5, EPB41L4B, EPHX1, EPS15, ERG28, ERLEC1, ERMN, ERMP1, ERP29, ESD, ETV1, ETV5, EXD2, EXOC4, FAABTP, FAM120AOS, FAM161A, FAM171B, FAM220A, FAM221A, FAM8A1, FAP, FBXL5, FBXO28, FBXO33, FBXO45, FBXO7, FBXO8, FDFT1, FECH, FEZ2, FGD4, FGL2, FHIP1A, FKBP3, FMO1, FOLR1, FREM1, FRK, FRS2, FRZB, FSBP, FUCA2, FUNDC1, FYB2, GABARAP, GALC, GALNT1, GALNT10, GALNT11, GAPT, GBE1, GBP4, GCLC, GDE1, GDF11, GDI2, GEN1, GET1, GET3, GFRA1, GGPS1, GIMAP2, GJA5, GLB1, GLO1, GLRB, GLRX5, GLT8D1, GMCL1, GMFB, GMPR, GNA13, GNG2, GNPDA1, GNS, GOLGA7, GOLM1, GOLM2, GOLPH3L, GOT2, GPAM, GPD1L, GPM6A, GPNMB, GPR141, GPR174, GRAMD1C, GRAMD2B, GSTCD, GTF2B, GULP1, GYG1, GZMA, GZMK, H2AC20, H2AC25, H2AC8, H2AZ1, H2BC26, H3C1, H3C4, H4C3, HACD2, HACD3, HADH, HADHA, HCCS, HEATR5A, HERC6, HEXB, HIBADH, HIGD2A, HINT3, HLA-DPA1, HLA-DRA, HLTF, HMGCS2, HPD, HPGDS, HPS3, HSBP1, HSD17B11, HSD17B12, HSDL1, HSDL2, HSPA8, HTRA1, HUNK, IARS2, IDH1, IDI1, IFI27, IFI44L, IFI6, IFIH1, IFIT1, IFIT2, IFIT3, IFIT5, IFTAP, IGSF5, IL17RD, IL1B, ILK, IMMP1L, IMPA1, IMPACT, INIP, INTS2, IQGAP2, ISCA1, ISG15, ITFG1, ITGA6, ITGAV, ITGB8, ITM2A, ITM2B, JAM2, JKAMP, KAT2B, KATNA1, KATNBL1, KBTBD2, KBTBD4, KBTBD7, KCNE3, KCNH5, KCNS3, KCTD4, KGD4, KIAA1191, KIF18A, KITLG, KL, KLF12, KLF3, KLHDC9, KLHL12, KLHL28, KLHL7, KLHL9, KLK11, KLRC1, LACTB2, LAMP2, LAP3, LAPTM4A, LCP2, LEFTY2, LEPROTL1, LGI1, LIMCH1, LIPA, LIPH, LIX1L, LMBRD1, LMBRD2, LMNTD1, LMX1A, LNPK, LNX2, LPCAT2, LPGAT1, LRAT, LRATD2, LRP2, LRP6, LRRC58, LRRC8C, LRRC8D, LST1, LTAP1, LTN1, LY86, LYN, LYPD1, LYPD6, LYPLA1, LYPLAL1, LYSET, LZIC, MAD2L1, MAGEH1, MAL, MAN1A2, MANBA, MANEA, MAP1LC3B, MAPK1, MAPRE1, MAT2B, MBLAC2, MCM6, ME1, MEA1, MED21, MEGF9, MEOX2, METTL18, METTL4, MEX3C, MFAP3L, MFF, MGST3, MIB1, MID2, MIS12, MKKS, MOSPD1, MPP7, MRPL18, MRPL35, MRPL45, MRPS6, MS4A7, MSMO1, MT1G, MTPN, MX1, MX2, MYCL, MYL12A, MYZAP, NALCN, NAV3, NCALD, NCOA4, NDC80, NDFIP2, NDUFA8, NDUFB10, NDUFB4, NDUFB5, NDUFS4, NECTIN3, NEDD8, NEK7, NELL2, NENF, NEO1, NETO2, NFU1, NIF3L1, NIPA1, NIPSNAP2, NLK, NOTCH2, NOVA1, NPC2, NQO1, NR2E1, NT5C3A, NT5DC1, NTAN1, NTN4, OAS1, OAS2, OAS3, OASL, OAZ2, OCRL, OGN, OMD, OPCML, OPHN1, ORC3, OSBPL1A, OSBPL8, OSBPL9, OST4, OTX2, OXSM, P4HA1, PABIR1, PAK1, PALS1, PARD6B, PCCB, PCDH18, PCNA, PCOLCE2, PCP4, PCYOX1, PDCD6IP, PDGFC, PDGFRL, PDHB, PDIK1L, PDLIM5, PDP1, PDZD11, PEBP1, PERP, PFN2, PGRMC1, PHKB, PHPT1, PHYH, PIGK, PIGU, PIK3AP1, PIK3CB, PIP4P2, PIP5K1B, PITPNA, PKHD1, PLA2G12A, PLA2G5, PLCL1, PLD5, PLEK2, PLEKHB2, PLEKHF2, PLPBP, PLS3, PLXDC2, PNMA8A, PNPLA4, POGLUT2, POGLUT3, PON2, POPDC1, POU3F1, PPCS, PPIL3, PPM1B, PPP1CC, PPP1R11, PPP1R3D, PPP2CB, PPP2R5D, PPP4R2, PPT1, PRCP, PRDX1, PRDX3, PRDX5, PREP, PRKACB, PRKCQ, PRNP, PRPS2, PRUNE1, PSAP, PSAT1, PSEN1, PSMB8, PSMD10, PSME1, PTPN13, PTPN4, PTPRA, PTPRK, PTPRN2, QSER1, RAB10, RAB11A, RAB12, RAB14, RAB23, RAB30, RAB33B, RAB3IP, RAB6A, RABGAP1L, RABIF, RAC1, RADX, RALA, RANBP3L, RANBP9, RAP1GDS1, RAPGEF4, RARS1, RB1, RBBP7, RBBP9, RBL1, RBM18, RBM46, RCBTB2, RDH11, REEP1, REEP3, REEP5, REPS2, RETSAT, RGN, RGS18, RHOA, RHOQ, RIGI, RIOX2, RMND5A, RNASE1, RNASE4, RNASE6, RNASEH2A, RNF103, RNF13, RNF130, RNF139, RNF5, RNFT1, RP2, RPA1, RPE65, RPL26, RPL30, RPL35A, RRAGC, RRH, RRM2B, RSAD2, RTN3, RYBP, S100A10, S100B, SACM1L, SAMD12, SAMD3, SARAF, SCAI, SCAMP1, SCARB2, SCCPDH, SCD, SCP2, SDC2, SDHAF3, SDHD, SEC24B, SEL1L3, SELENOF, SELENOP, SELENOT, SEMA3C, SERINC1, SERPINF1, SESN3, SGCB, SGCE, SGCG, SGK1, SGK3, SGMS1, SH2D1A, SH3BGRL, SH3KBP1, SIKE1, SIRPG, SKA2, SLAIN1, SLBP, SLC12A2, SLC14A1, SLC15A3, SLC16A1, SLC16A12, SLC16A14, SLC17A5, SLC25A11, SLC25A4, SLC25A40, SLC26A7, SLC27A2, SLC2A12, SLC30A1, SLC30A10, SLC30A2, SLC35A1, SLC35A5, SLC39A12, SLC39A6, SLC46A3, SLC4A4, SLC4A5, SLC6A20, SLC9A6, SLCO1A2, SLCO1C1, SMIM10L1, SMIM19, SMIM26, SMOC2, SMPDL3A, SNAP23, SNAP29, SNAPIN, SNRNP27, SNTB2, SNX14, SNX3, SNX4, SNX6, SNX7, SOD1, SORT1, SOSTDC1, SOX5, SOX6, SPAST, SPATS2L, SPOCK1, SPOP, SPTLC2, SPX, SRP14, SRP9, ST13, STAM, STAM2, STARD7, STAT1, STAU2, STMP1, STOX1, STT3B, STXBP3, SUCLG1, SUCLG2, SULF1, SUPT4H1, SURF1, SYNM, TAB2, TAF7, TBL1XR1, TBPL1, TC2N, TCAIM, TCEAL8, TCP1, TDRD7, TDRD9, TECR, TENM3, TES, TGFA, TGFBR1, THAP5, THBS4, TIGD2, TLCD4, TLCD4-RWDD3, TLR3, TM2D2, TM4SF18, TM7SF2, TM7SF3, TM9SF2, TMBIM6, TMCC3, TMEM106C, TMEM123, TMEM126B, TMEM14A, TMEM14C, TMEM150C, TMEM167A, TMEM17, TMEM170A, TMEM230, TMEM245, TMEM254, TMEM256, TMEM47, TMEM50A, TMEM59, TMEM60, TMEM72, TMEM98, TMSB4X, TNFRSF19, TNFSF10, TNKS2, TOMM7, TOR1AIP1, TPGS2, TPP1, TPSAB1, TRAPPC8, TRIM21, TRIM69, TRMT112, TRMT1L, TRPM7, TRUB1, TSG101, TSPAN13, TSPAN5, TSPAN6, TUBB, TWSG1, TYROBP, UBA3, UBB, UBE2E1, UBE2G1, UBQLN1, UBQLN2, UBTD2, UFC1, UFSP2, UGT3A2, UHMK1, UNC50, UQCR10, USP30, USP33, USP38, VAMP3, VAT1L, VAV3, VBP1, VCF1, VDAC3, VEZF1, VKORC1, VLDLR, VMA21, VPS35, VPS35L, VPS41, VTA1, VTI1B, WASHC5, WDR44, WDR48, WDR82, WDSUB1, XPO7, YPEL5, YWHAQ, YWHAZ, ZBTB33, ZBTB41, ZBTB6, ZDHHC2, ZHX1, ZMPSTE24, ZNF2, ZNF24, ZNF436, ZNF66, ZNF699, ZNF770, ZSCAN31, ZYG11B

Column: ACEL-24-e70081-s008.xlsx-AMD_stage-specific-4_iAMD_Down
Genes (705): ABL1, ABO, ABTB2, ACIN1, ACSF3, ADAM19, ADAMTS15, ADAT2, ADAT3, ADCY6, AGAP5, AGAP6, AGO2, AHI1, AIFM2, AKAP17A, AKAP8, ALKBH3, ANKDD1A, ANKMY1, ANKRD10, ANKRD11, ANKRD36, ANKRD36B, ANKRD61, ANKS6, ANKZF1, AOC2, AP5B1, APBB3, ARFGAP1, ARGLU1, ARHGAP23, ARHGAP6, ARHGEF17, ARID3A, ARID4B, ARL17B, ARMCX4, ASB16, ASIC3, ASPRV1, ASXL1, ATAD3B, ATAD5, ATG2A, ATG4B, ATG9B, ATN1, B3GNT4, BAIAP2L1, BAZ2A, BCL2L2, BCR, BICD1, BICRA, BIN3, BMP1, BOD1L1, BORCS8, BRD4, BRD9, BSDC1, BTBD19, BTBD9, C19orf18, C1QTNF6, C5AR2, C8orf48, CABIN1, CAMTA2, CAPN13, CAPN15, CCDC157, CCDC17, CCDC200, CCDC40, CCDC57, CCER2, CCL14, CCL16, CCNL2, CDC42BPB, CDK10, CEACAM19, CEBPZOS, CELF1, CENATAC, CENPO, CENPT, CEP112, CEP164, CEP43, CEP95, CERS3, CES4A, CFAP210, CFAP44, CHD2, CHD3, CHFR, CHRNE, CIMIP2B, CLASRP, CLCF1, CLCN6, CLK2, CLMN, CLN8, CLSTN3, CNOT12, CNOT3, COA1, COG7, COL27A1, COLQ, COX19, CPNE5, CRAMP1, CREBZF, CRTC2, CSAD, CSMD2, CSNK1E, CSNK1G2, CTC1, CUL9, CWC25, CYP3A5, CYTH1, DAB2IP, DAZAP1, DCDC2B, DDX31, DDX39B, DDX51, DDX56, DELE1, DENND2B, DENND4B, DEPDC5, DFFB, DGKD, DHX16, DHX38, DIDO1, DIO1, DIS3L2, DLGAP4, DLK2, DMAC2L, DMWD, DNAH1, DNAJC2, DNAJC5, DNHD1, DOCK6, DOT1L, DPH1, DPH7, DRC4, DUOX1, DUOX2, DUS1L, DUXB, DXO, DYNC2I1, DZANK1, ECHDC2, EFCAB6, EHBP1L1, EHMT1, EIF2B5, ELMO3, EMG1, EML3, ENGASE, ENTPD6, EP400, EPN2, EPOR, EPS15L1, EPS8L2, ERCC6L2, ERICH1, ESRP2, EXD3, FAAP100, FAM186B, FAM193A, FAM193B, FAM219B, FAM228A, FAM50A, FAM53A, FARP1, FASTK, FBRSL1, FBXL19, FBXL8, FBXO31, FCHSD1, FEM1A, FHAD1, FHDC1, FHIP2B, FKBP11, FKBP1C, FMNL3, FNBP4, FOXF1, FRMD8, FZD10, GABBR1, GABRE, GALNS, GAN, GATAD1, GCN1, GCNT7, GGA1, GGA3, GGT7, GIGYF1, GJC2, GK5, GLTPD2, GLYCTK, GMEB2, GOLGA3, GOLGA8R, GON4L, GPATCH8, GPR173, GPR35, GPRASP1, GRAMD1A, GREB1, GRIPAP1, HDAC4, HDAC7, HDAC8, HEMK1, HERC2, HIC1, HIC2, HIRA, HNRNPA1L2, HNRNPH1, HPN, HTT, IBA57, ICAM5, IFITM10, IFRD2, IFT122, IFT81, IGF2BP2, IL11RA, ING5, INO80, INPP5B, INTS1, INTS11, INTS3, IQCC, IQCE, IQCJ-SCHIP1, IRF3, IRGQ, ISY1, ITIH3, ITPR3, KANSL1, KAT2A, KAZN, KCNG2, KCNG3, KCNH8, KCNIP3, KCNS2, KCNT1, KDM4B, KDM5C, KHNYN, KIF26A, KIF7, KIFC3, KLC1, KLHDC4, KLHL17, KMT2B, KMT2D, KMT5A, KNOP1, KRABD4, KRI1, KRT15, KRTAP5-7, LAMA5, LARGE1, LDLRAD2, LEMD2, LENG8, LMBR1L, LMTK1, LOXL2, LRFN4, LRFN5, LRP1B, LRRC10B, LSM8, LTB4R, LTB4R2, LTO1, LUC7L, LUC7L3, MAD1L1, MAFG, MAFK, MAML1, MAN2C1, MAP3K12, MAPK11, MAPK12, MAPK8IP3, MAPKBP1, MARK3, MATCAP1, MAU2, MAVS, MBD1, MBD6, MC1R, MCM3AP, MDC1, MDM4, MDN1, MECP2, MED24, MED28, MEF2D, MEIS3, METTL22, METTL3, MGRN1, MICAL1, MICAL3, MICALL2, MIDEAS, MIGA2, MKRN2OS, MLLT1, MLLT6, MLXIP, MLYCD, MNMIP1, MNS1, MNT, MORC2, MPHOSPH8, MPRIP, MRNIP, MROH1, MROH7, MRPS25, MSANTD2, MTA1, MTCL2, MTERF4, MTG2, MTHFR, MUC1, MUC5B, MUC6, MYH3, MYO15B, MYO18A, MYO19, MYO7B, MYOZ2, NADSYN1, NASP, NAV2, NAXD, NCKIPSD, NDOR1, NDST1, NEU3, NEURL1B, NEURL4, NFATC4, NHSL1, NISCH, NLGN2, NOM1, NOP14, NOP9, NOS1AP, NRDE2, NRF1, NSRP1, NSUN4, NUDT13, NUP85, NUTM2A, NUTM2G, NVL, NXF1, OBSCN, ODF2, ODF2L, OGFOD3, ORAI2, OSBPL5, OSBPL7, OTOGL, OTUD5, OVGP1, PABPN1, PALD1, PALM2AKAP2, PARP6, PAX5, PAXBP1, PCDHB2, PCDHGA7, PCDHGB3, PCDHGB6, PCED1A, PCGF3, PCNT, PCSK5, PDCD5, PDGFB, PER1, PERM1, PEX26, PEX39, PGGHG, PGS1, PHF8, PHKA2, PHRF1, PHYHIP, PICK1, PIGG, PIGL, PIP5KL1, PKD2L2, PLCXD1, PLEKHG2, PLEKHM1, PLET1, PLIN4, PLXNA1, PLXNA3, PMFBP1, PMM2, PNISR, PNKP, PNN, PNPLA7, POLD4, POLM, POLR2F, POLR3D, PPCDC, PPM1F, PPP1R16B, PPP6R2, PRDM15, PRDM2, PRKCE, PRKRIP1, PROCA1, PRORP, PROSER3, PRPF3, PRRC2B, PSAPL1, PSMG4, PSPC1, PSPN, PTCD1, PTP4A3, PTPRH, PUS1, PXN, QTGAL, QTRT1, RAB11FIP3, RAB17, RABL6, RAD54L2, RALGDS, RANBP10, RASA3, RASL10B, RASSF1, RBM15, RBM19, RBM28, RBM33, RBM6, RBP5, RBPMS, REXO1, RFT1, RGL2, RGL3, RGL4, RGS12, RHOT2, RHPN1, RIPOR1, RNF113B, RNF148, RNF216, RPGR, RPTOR, RRP1, RTEL1, RTL10, SACK1F, SACK1G, SAFB2, SAMD11, SAMD4A, SCGB2B2, SEC16A, SEC31B, SEC61A2, SECISBP2, SELENOO, SEMA4B, SERPINE3, SETD1A, SETD4, SETD5, SETD6, SFSWAP, SFXN2, SGK2, SGSM2, SH3BP2, SH3PXD2A, SH3RF3, SHANK3, SHC2, SIDT2, SIK3, SIN3B, SKIC2, SLC17A9, SLC22A1, SLC22A23, SLC25A27, SLC25A37, SLC26A5, SLC35E3, SLC35H1, SLC39A13, SLC60A2, SLC66A2, SLC7A6, SLC8B1, SLC9A8, SMC5, SMG6, SMTN, SMTNL1, SMTNL2, SNAPC4, SNRNP70, SPACA6, SPATA31G1, SPATA31H1, SPATA9, SPDYE5, SPNS1, SPPL2B, SPRED3, SPRN, SRPK3, SRRM1, SRRM2, SRSF11, SSTR2, STRADA, STRN4, STX16, STX19, SULT1C2, SYCP3, SYMPK, SYNGAP1, SYNPO2L, SZT2, TAF1C, TAF1D, TAOK2, TBC1D16, TBC1D22A, TBX2, TCEAL3, TCF25, TECPR1, TECTA, TICRR, TIMM23B, TIMM44, TIPE1, TLE2, TMEM120B, TMEM138, TMEM234, TMEM86B, TMEM91, TMPRSS5, TNFRSF13C, TNFRSF6B, TOE1, TPCN1, TPCN2, TRAF3, TRIB2, TRIM66, TRIO, TRMT1, TRMT10B, TRMU, TRPC4AP, TRRAP, TSEN2, TSHZ2, TSPYL2, TTLL3, TUBGCP6, TYK2, ULK4, UNC5CL, UNKL, UPF3A, UPF3B, URGCP, USP20, USP35, USP36, USP49, VAV2, VTI1A, WBP1, WDFY2, WDR13, WDR4, WDR59, WDR90, WHAMM, WHRN, XPC, XRCC3, YJU2B, YLPM1, ZBED4, ZBTB17, ZBTB46, ZBTB48, ZBTB7A, ZBTB7C, ZDHHC11B, ZFHX3, ZFP41, ZFYVE28, ZMIZ1, ZMIZ2, ZNF154, ZNF26, ZNF335, ZNF343, ZNF496, ZNF500, ZNF512B, ZNF513, ZNF541, ZNF551, ZNF552, ZNF580, ZNF587, ZNF587B, ZNF609, ZNF628, ZNF696, ZNF7, ZNF778, ZNF783, ZNF785, ZNF8, ZNF814, ZNF83, ZNF839, ZNF865, ZSCAN25, ZSWIM4, ZSWIM8

Column: ACEL-24-e70081-s008.xlsx-AMD_stage-specific-5_GA_Up
Genes (884): AAMDC, ABCA5, ABHD10, ABHD14A, ABHD2, ABI1, ABRAXAS2, ACAA2, ACADM, ACADSB, ACAT1, ACBD5, ADD3, ADH5, ADI1, ADIPOR1, ADNP, ADO, ADTRP, AFF1, AFTPH, AHCYL2, AKAP10, AKAP11, AKAP6, AKR7A2, AKTIP, ALDH1A3, ALDH2, ALDH5A1, ALDH6A1, ALDH7A1, ALDH9A1, ALG10B, AMIGO1, ANAPC13, ANKMY2, ANKRD46, ANKS1B, ANO6, ANOS1, ANXA4, AP2B1, AP5M1, APLP1, APLP2, APOOL, APP, APPBP2, APPL1, ARHGAP12, ARHGEF3, ARHGEF37, ARIH1, ARK2N, ARL14EP, ARL15, ARL6IP1, ARL6IP5, ARMH4, ARPC1A, ARPP19, ARV1, ASAH1, ASPN, ASTE1, ATAD1, ATE1, ATF2, ATG5, ATMIN, ATOSA, ATP10B, ATP13A4, ATP1B1, ATP2C1, ATP5MG, ATP8A1, ATPAF1, ATRAID, BAG4, BARD1, BCAT1, BCKDHB, BCO1, BDH2, BICRAL, BLOC1S1, BLTP1, BMI1, BMP6, BMPR2, BOLA1, BTC, BTD, BTF3, BTG1, BTRC, C11orf71, C1QTNF2, C21orf91, C4orf46, CA14, CA5B, CALCOCO2, CALCRL, CALM1, CALM2, CAMLG, CAMSAP2, CAPN6, CAPRIN1, CAPZA2, CARMIL1, CASK, CAV1, CAV2, CBX5, CCBE1, CCDC110, CCDC121, CCDC163, CCDC28A, CCDC60, CCDC68, CCDC80, CCNDBP1, CCNG1, CCNG2, CCNI, CCNY, CCPG1, CCSAP, CCSER2, CD164, CD1E, CD52, CD69, CDC42SE2, CDC5L, CDH3, CDK19, CDKL5, CDKN1B, CDKN2AIP, CDO1, CELF2, CERKL, CFAP68, CHMP3, CHRNA3, CHRNA5, CHRNB1, CHST10, CILK1, CIMAP3, CLASP2, CLCN3, CLDN1, CLDN10, CLN5, CLTRN, CMBL, CNBP, CNDP1, CNGB3, CNIH4, CNOT6, CNOT6L, CNOT7, CNTN3, COG2, COLGALT2, COMMD6, COXFA4, CPNE3, CPQ, CRBN, CREBL2, CREBRF, CRISPLD1, CRYZ, CSDE1, CSE1L, CSRNP3, CSRP2, CST3, CSTF1, CTDSPL2, CTNNAL1, CTSO, CX3CR1, CXADR, CXCR4, CYP2R1, CYSLTR1, CYSTM1, DAAM1, DCK, DCLRE1A, DCTN4, DDX6, DENND1B, DENND4C, DENND5B, DEPTOR, DESI2, DGKE, DHX40, DIPK1C, DIPK2A, DMAC1, DMC1, DMXL1, DNAJB14, DNAJC10, DNAJC18, DNASE2, DOCK7, DPH5, DPT, DPY30, DSG2, DUS4L, DUSP6, DYRK4, EAPP, EARS2, EBAG9, ECEL1, ECRG4, EFNB2, EFR3B, EIF1, EIF2A, EIF2S3, EIF3E, EIF3H, EIF3L, EIF4B, EIF4EBP2, ELOVL2, EML1, ENOPH1, ENOX2, ENPP2, ENPP4, ENPP5, EPS15, ERLEC1, ERMN, ERMP1, ERO1A, ESD, ETFRF1, ETNK1, EXD2, F2R, F2RL1, F2RL2, F8, FAABTP, FAM13A, FAM162A, FAM171B, FAM199X, FAM20B, FAM217B, FAM220A, FAM227B, FAM8A1, FAP, FAXDC2, FBXL5, FBXO21, FBXO7, FBXO8, FBXW11, FECH, FEM1B, FEZ2, FGD4, FGL2, FKBP7, FLRT3, FMR1, FNBP1L, FOXN3, FREM1, FRS2, FRZB, FSBP, FYB2, GAB1, GABPA, GALC, GALNT11, GAPT, GCLC, GET1, GGPS1, GLO1, GLUD1, GMCL1, GMPR, GNS, GOLM2, GOLPH3L, GOT2, GPAM, GPBP1, GPD1L, GPM6A, GRAMD1C, GRAMD2B, GSTP1, GUSB, GYG1, H1-2, H2AC20, H2AC25, H2AC8, H2AZ1, H2AZ2, H3C4, H4C16, H4C3, H4C4, H4C5, HACD3, HACD4, HBP1, HCFC2, HELQ, HEY1, HGD, HIBADH, HIGD2A, HIKESHI, HINT3, HLTF, HMGB1, HPGD, HPS3, HSDL1, HTRA1, HVCN1, IAPP, IFT70A, IGBP1, IGLL5, IKZF5, IL5RA, IMMP1L, IMPACT, INPP5J, IQGAP2, IRAG2, IRF6, ISCA1, ITFG1, ITGA6, ITGAV, ITGB8, ITM2A, ITM2B, ITM2C, JAM2, JKAMP, KBTBD6, KBTBD7, KCNJ13, KCNK17, KDM3A, KIAA1191, KIAA1958, KIF2A, KIT, KL, KLF12, KLF5, KLHDC10, KLHDC9, KLHL28, KLHL7, KLHL9, KLK11, KLRC1, LAMTOR3, LANCL1, LAPTM4B, LATS1, LAYN, LCORL, LEPROTL1, LGALSL, LGI1, LIN7C, LIPT1, LMBRD1, LMBRD2, LMX1A, LNPK, LNX2, LPAR6, LPCAT2, LPGAT1, LRAT, LRIF1, LRP2, LRRC58, LRRC8C, LRRC8D, LTA4H, LYPD6, LYPLAL1, LYSET, MAEL, MAMDC2, MAN1A2, MAP1LC3B, MAP2K6, MAP3K1, MAP3K2, MARCHF6, MAT2B, MCFD2, MCUR1, MEAF6, MECOM, MED21, MEF2A, MEGF10, MEGF9, MEOX2, METTL18, METTL23, METTL9, MEX3C, MFAP3L, MFF, MIA2, MIB1, MID2, MIGA1, MKKS, MKX, MMGT1, MMS22L, MRPL35, MSH2, MSL2, MT1G, MTIF3, MTRF1, MTUS1, MXI1, MYCL, MYLIP, MYO6, NAAA, NAALADL2, NAB1, NALCN, NAP1L2, NAP1L4, NCALD, NCOA1, NCOA2, NCOA4, NDC80, NDFIP2, NDST4, NDUFA5, NDUFB10, NDUFB2, NDUFB5, NDUFS4, NECTIN3, NEK7, NELL2, NENF, NEO1, NETO2, NFIB, NFS1, NFYC, NGLY1, NHLRC2, NIPAL3, NIPSNAP1, NIPSNAP2, NKRF, NPAT, NR2E1, NREP, NSFL1C, NT5DC1, NTAN1, NTN4, NUBPL, NUCKS1, NUDT21, OCIAD2, OCRL, OGN, OMD, OPCML, ORC3, OSBPL10, OSBPL1A, OSBPL8, OSBPL9, OTX2, P2RY13, P2RY14, PAFAH1B1, PALS1, PCDH18, PCGF5, PCMTD2, PCNP, PCP4, PCYOX1, PDCD4, PDGFRL, PDP1, PEBP1, PERP, PEX1, PEX2, PFDN5, PGBD2, PGM5, PGRMC1, PHF20, PHKA1, PHKB, PHYH, PIAS1, PIGK, PIK3CB, PIP4K2C, PIP4P2, PIP5K1B, PITPNA, PKHD1, PLA2G12A, PLAG1, PLCL1, PLD5, PLEKHB1, PLEKHF2, PLS3, PLXDC2, PMAIP1, PNMA8A, POGLUT3, POLR1D, POT1, PPARA, PPIL3, PPM1A, PPP1CB, PPP1CC, PPP1R2, PPP1R9A, PPP2R5C, PPP3CB, PPP4R3B, PPP4R4, PPT1, PRKACB, PRKAR2B, PRKCB, PRKCQ, PRNP, PRPF38A, PRUNE1, PSAT1, PSMD10, PTGDS, PTPN13, PTPN4, PTPRA, PTPRK, PTPRN2, PUM2, QSER1, RAB11FIP2, RAB22A, RAB30, RAB33B, RAB3IP, RAB4A, RAB6A, RABGAP1L, RABL3, RAD21, RAG1, RANBP3L, RAP1GDS1, RAPGEF4, RASGRF2, RASSF8, RASSF9, RBL2, RBM27, RBM43, RCBTB2, RCHY1, RDH11, REEP1, REEP5, REPS2, RGS5, RHBDD1, RHOT1, RIC8B, RICTOR, RIOX2, RMND5A, RNF13, RNF141, RNF146, RNF150, RNF180, RNF38, RO60, RORA, RORB, RPA3, RPE65, RPL10, RPL15, RPL19, RPL22, RPL23, RPL30, RPL34, RPL35A, RPL36AL, RPL37, RPL37A, RPL4, RPRD2, RPS11, RPS13, RPS14, RPS15A, RPS23, RPS4X, RPS8, RRAGD, RRH, RRM2B, RSBN1, RSF1, RSL24D1, RYBP, RYK, S100B, SACM1L, SAMD12, SAMTOR, SARAF, SATB1, SCAI, SCAMP1, SCARB2, SCP2, SDHAF3, SEC14L2, SEC24B, SEL1L3, SELENOK, SELENOW, SEMA3C, SEMA3D, SEPHS1, SERINC1, SERPINF1, SERPINI1, SERTAD4, SERTM1, SESN3, SGCB, SGCE, SH3BGRL, SH3KBP1, SIKE1, SIRT1, SKA2, SLAIN1, SLAIN2, SLC16A1, SLC16A12, SLC22A8, SLC25A11, SLC25A36, SLC25A4, SLC25A40, SLC26A7, SLC2A1, SLC2A12, SLC35A1, SLC35A5, SLC39A10, SLC39A12, SLC39A6, SLC39A9, SLC44A4, SLC46A3, SLC4A4, SLC4A5, SLC5A5, SLCO1A2, SLU7, SMARCA1, SMIM10, SMIM19, SMIM26, SNAPIN, SNX7, SOD1, SORL1, SOSTDC1, SOX5, SP3, SP4, SPARCL1, SPATA18, SPMIP4, SPOPL, SPTY2D1, SPX, SSPN, ST13, ST8SIA6, STAG2, STAU2, STK24, STMP1, STRN, STT3B, SUCLG2, SUGT1, SUMO3, SUPT4H1, SVBP, SYNM, TAB2, TAF7, TBCEL, TBPL1, TC2N, TCEAL1, TCEAL8, TCP1, TDRD7, TDRD9, TDRP, TECR, TECTB, TENM3, TENT5A, TET1, TGFA, THAP5, THAP9, TIGD2, TIGD6, TIMM17B, TLCD4, TM4SF18, TMBIM6, TMEM106B, TMEM106C, TMEM123, TMEM126B, TMEM135, TMEM14A, TMEM14C, TMEM167B, TMEM169, TMEM192, TMEM209, TMEM230, TMEM245, TMEM25, TMEM38A, TMEM47, TMEM59, TMEM98, TMX4, TNFRSF19, TOMM20, TOMM7, TOR1AIP1, TPGS2, TPT1, TRIQK, TRMT1L, TRMT5, TRPM7, TSPAN13, TSPAN3, TSPAN6, TTC3, TTC33, TTR, TWSG1, UBB, UBE2E1, UBE2G1, UBE2Q2, UBQLN2, UGT3A2, UQCRB, USP12, USP27X, USP30, USP51, VAT1L, VCF2, VCPIP1, VDAC3, VEGFC, VEZF1, VLDLR, VPS13A, VPS54, VTI1B, VWA8, WAC, WDR64, WDR82, WLS, XPO7, YPEL5, ZBED3, ZBTB10, ZBTB14, ZBTB33, ZBTB38, ZBTB41, ZBTB44, ZBTB6, ZC3H6, ZDHHC2, ZFAND1, ZFP90, ZFX, ZFYVE21, ZMYM1, ZMYND11, ZNF136, ZNF148, ZNF211, ZNF225, ZNF24, ZNF253, ZNF292, ZNF33A, ZNF33B, ZNF350, ZNF41, ZNF415, ZNF426, ZNF436, ZNF507, ZNF510, ZNF561, ZNF585B, ZNF615, ZNF644, ZNF699, ZNF730, ZNF770, ZNF772, ZNF780A, ZSCAN31, ZXDA, ZYG11B

Column: ACEL-24-e70081-s008.xlsx-AMD_stage-specific-6_GA_Down
Genes (729): AAAS, ABCC10, ABCC3, ABL1, ACADVL, ACIN1, ACSF3, ACTL10, ADAMTS14, ADAMTS15, ADAMTS2, ADAT3, ADCY4, ADGRF3, ADH4, ADPRHL1, AIFM2, AMH, ANAPC2, ANGPTL8, ANKDD1A, ANKLE2, ANKRD52, ANKS6, AOC2, AOPEP, AP3D1, AP5B1, AP5Z1, APOBR, ARAP1, ARFGAP1, ARFRP1, ARHGAP6, ARHGEF11, ARHGEF17, ARID3A, ARL17A, ARMCX4, ASB16, ASNS, ASPSCR1, ASXL1, ATAD3B, ATG2A, ATG4B, ATG7, ATN1, ATOSB, ATXN2L, ATXN7L3, AVEN, B4GALNT4, BAZ2A, BCAT2, BCL2L12, BCL9L, BDKRB2, BICRA, BIN3, BIRC7, BLTP3A, BMP1, BOP1, BORCS8, BRD4, BRD9, BRPF3, BTBD19, BTBD9, C1orf159, C2CD3, C3orf52, C5AR2, C6orf163, CABIN1, CACNA1C, CAD, CAMTA2, CAPN13, CAPN15, CAVIN4, CBARP, CC2D1B, CCDC200, CCDC57, CCDC9, CCNL2, CCR7, CCS, CDC25B, CDC37, CDC42BPB, CDCA2, CDH24, CDK10, CEACAM19, CELF1, CENPO, CENPP, CENPT, CEP164, CEP295NL, CERS3, CES2, CFAP221, CHAD, CHD3, CHFR, CHPF2, CHST7, CLASRP, CLCN6, CLEC4G, CLIP2, CNOT3, COG7, COL16A1, COL27A1, COL5A1, COLGALT1, COLQ, CPSF1, CRAMP1, CROCC2, CRYGN, CSAD, CSMD2, CSNK1D, CSNK1G2, CTBP1, CTC1, CTDP1, CTTN, CUL9, CXCL6, CXXC1, CYBC1, CYP21A2, CYTH1, DAPK2, DAZAP1, DCAF4, DDRGK1, DDX31, DDX56, DEF8, DENND2B, DENND4B, DEPDC5, DGCR8, DGKQ, DHODH, DHX34, DHX37, DHX38, DIDO1, DIS3L2, DLG5, DMPK, DMWD, DNAJC11, DNAJC17, DNAJC2, DNAJC30, DNAJC5, DNHD1, DNLZ, DNMT1, DOCK6, DOT1L, DPH1, DPH7, DPP9, DRC4, DRC8, DTX2, DUOX1, DUS1L, DZIP1L, E4F1, EDC4, EHBP1L1, EHMT1, EID3, EIF2B5, EIF3C, EME2, EML3, ENGASE, ENTPD6, EP400, EPN1, EPN2, EPS15L1, ERICH1, EVA1B, EXD3, FAAP100, FADS3, FAM186B, FAM193A, FAM193B, FAM20C, FAM219A, FAM50A, FASTK, FBRS, FBRSL1, FBXL18, FBXL19, FBXO10, FCHSD1, FGF18, FHIP1B, FHIP2B, FHOD1, FKBP15, FLG, FRMD8, FYRD1, GABBR1, GABRE, GAK, GALNS, GAS1, GATD1, GCN1, GGA1, GGA3, GGT7, GK5, GLYCTK, GMEB2, GMPPA, GNB1L, GOLGA2, GOLGA3, GOLGA6L7, GOSR2, GP1BB, GPR135, GPR17, GPR35, GRIPAP1, GRK2, GRWD1, GSE1, GTF2H4, GTF2IRD1, GTPBP2, GTPBP6, GYS1, HARS1, HAUS7, HCFC1, HDAC4, HDAC7, HEATR3, HERC2, HIRA, HRAS, HTT, HUS1B, IBA57, IFITM10, IFRD2, IGHMBP2, IKBKE, IL18BP, ILKAP, INCENP, INF2, INO80, INPP5B, INTS1, INTS11, INTS3, IP6K2, IQCE, IRF3, IRGQ, ITGB1BP2, ITGB3, JMJD4, KAT2A, KAZN, KCNE1, KCNS2, KCTD13, KDM2A, KDM4E, KDM5C, KHNYN, KIAA0930, KIF26A, KIF7, KLC1, KLHDC4, KLHL17, KLHL25, KLHL29, KMT2B, KMT2D, KRABD4, KRI1, KRTAP5-1, KXD1, L3MBTL2, LAMA5, LDLRAD2, LEMD2, LENG8, LETM1, LIMK1, LMF2, LMNB2, LOXL2, LRFN4, LRRC14, LRRC27, LRRC37A2, LRRC4, LRTM3, LRWD1, LTB4R, LTB4R2, LTO1, LUC7L, LURAP1, LZTR1, MAD1L1, MAFG, MAFK, MAML1, MAN2C1, MAP3K12, MAPK11, MAPKBP1, MAST2, MAU2, MAVS, MBD1, MBD6, MBOAT7, MCM3AP, MDC1, MDN1, MED24, MED28, MEGF8, MEIS3, METTL22, MEX3A, MFHAS1, MFSD12, MGAT4B, MGRN1, MICAL1, MICAL3, MICALL1, MICALL2, MIDEAS, MIGA2, MKNK1, MLLT1, MLLT6, MLXIP, MMP12, MNMIP1, MNT, MOV10, MROH1, MRPS25, MSTO1, MTA1, MTERF4, MTHFR, MTOR, MUC5B, MUC6, MUSK, MYBBP1A, MYH3, MYO15B, MYO18A, MYO19, MZF1, NACC1, NADSYN1, NAT9, NAV2, NBEAL2, NBPF9, NCDN, NCKAP5L, NCLN, NCS1, NDOR1, NDST1, NEB, NEURL4, NFATC2IP, NFATC4, NINL, NISCH, NOD1, NOL12, NOM1, NOP2, NOS1AP, NPDC1, NPHP4, NRF1, NTN3, NUP214, NUP85, NUTM2G, NXF1, ODF2, OGFR, OPA3, ORAI2, OSBPL7, PABIR2, PABPC1L, PABPN1, PALM2AKAP2, PANK2, PANO1, PCED1A, PCGF3, PCNT, PCNX3, PCSK7, PDE10A, PDXK, PELP1, PEX26, PEX5, PFDN6, PGAP6, PGGHG, PGS1, PHACTR1, PHF8, PHRF1, PHYKPL, PIAS4, PICK1, PIEZO1, PIGQ, PISD, PKD1, PKD2L2, PKDCC, PLAGL1, PLCB3, PLCXD1, PLEKHG2, PLEKHM1, PLEKHM2, PLIN4, PLIN5, PLK1, PLPPR2, PLXNA1, PLXNA3, PLXNA4, PMM2, PNKD, PNKP, PNPLA6, PNPLA7, POC1A, POFUT2, POLD1, POLE, POLM, POLR2F, POLR3D, POU5F2, PPM1F, PPP1R9B, PPP6R2, PPRC1, PRDM15, PRG4, PRKRIP1, PRORP, PROSER3, PRPF40B, PRSS53, PSMG4, PSPC1, PTDSS2, PTPN23, PUS1, PVR, PXDN, QSOX2, RAB11FIP3, RABL2A, RABL6, RAD51D, RAD54L2, RANBP10, RANGAP1, RAPGEFL1, RBM14, RBM15, RBM19, RBM28, RBM33, RBM6, RBPMS, RCN3, RFX2, RGL4, RHBDD3, RHOT2, RIN1, RIPOR1, RIPOR3, RNASEH2C, RNF123, RNF148, RNF40, RPAP1, RPTOR, RRP1, RRP12, RTEL1, RTL1, RTL10, RUBCN, RUSC2, S1PR3, SACK1G, SAFB2, SAMD11, SARM1, SBF1, SCFD2, SCGB2B2, SCO2, SCRIB, SCX, SDSL, SEC16A, SETD1A, SETD1B, SFSWAP, SFXN2, SGSM2, SH3BP2, SH3PXD2A, SH3RF3, SH3TC1, SHANK3, SIDT2, SIGLEC14, SIN3B, SIRT6, SKIC2, SLC17A9, SLC19A3, SLC22A23, SLC23A3, SLC25A34, SLC26A6, SLC34A3, SLC36A1, SLC38A7, SLC39A13, SLC49A3, SLC52A2, SLC60A2, SLC7A6, SLC8B1, SLC9A8, SLFNL1, SLX4, SMARCA4, SMG6, SMYD5, SNAPC4, SNRNP70, SNX8, SPATA12, SPATA31G1, SPATC1, SPDYE1, SPDYE5, SPHK1, SPOUT1, SPRN, SPRYD4, SRCAP, SRGAP2B, SRRM1, SRRM2, SRRT, SSU72, ST3GAL2, STAT6, STK36, STK40, STRADA, STRN4, STX16, STX1A, SUGP2, SYMPK, SYNGAP1, SYNPO2L, SZT2, TAC4, TAF1C, TAOK2, TATDN2, TBC1D16, TBC1D7, TBCD, TBL3, TBX2, TCF25, TCIRG1, TECPR1, TELO2, TEP1, TG, THBS3, TICRR, TIMM44, TLE2, TMEM106A, TMEM120B, TMEM164, TMEM234, TMEM259, TMPRSS5, TMPRSS9, TNFRSF6B, TNFSF14, TNIP2, TNRC18, TOMM40, TONSL, TOR2A, TPCN2, TRAF1, TRAF3, TRAPPC12, TRIM11, TRIM17, TRIM3, TRIM56, TRIO, TRMT1, TRMT61B, TROAP, TRPC4AP, TRRAP, TRUB2, TSC2, TSPO2, TTC31, TTLL3, TTYH3, TUBGCP6, TVP23C, TYK2, U2AF2, UAP1L1, UBXN11, UNC13D, URB1, USB1, USP35, USP36, VAV2, VPS53, VPS9D1, VTI1A, WDR13, WDR25, WDR4, WDR59, WDR86, WDR90, WDR91, XPNPEP1, XPO6, XRCC3, YLPM1, ZBED1, ZBED4, ZBTB17, ZBTB46, ZBTB48, ZC3H18, ZFHX3, ZFP41, ZFYVE26, ZMIZ2, ZNF169, ZNF276, ZNF316, ZNF324, ZNF335, ZNF469, ZNF496, ZNF512B, ZNF513, ZNF552, ZNF580, ZNF587, ZNF587B, ZNF598, ZNF732, ZNF746, ZNF750, ZNF783, ZNF814, ZSCAN18, ZSWIM4, ZSWIM8, ZXDC
